Paper: PMC9618784
Gene lists read by software from the paper's tables and supplementary files (Rummagene). Names were converted to human gene symbols, whatever the organism studied; row order is not kept.

Column: mmc2.xlsx-Sheet1-Table_S1_List_of_121_immune_checkpoints_Related_to_Figure_1
Caption: the critical immune checkpoints in glioma, we summarize a list of 121 immune checkpoints (**Table S1**)  Table S1. List of 121 immune checkpoints, related to Figure 1
Genes (114): BTN2A1 CD70 LAG3 TNFRSF10A HHLA2 TIGIT TNFSF11 TNFSF8 VSIR TYROBP TNFSF4 TNFSF9 TNFRSF13C CD160 CD58 PVRIG HAVCR1 CD200 CD2 TNFRSF10C SLAMF1 TNFRSF21 EDAR CTLA4 TNFSF13B LILRA4 TIMD4 TNFRSF11A CD226 SLAMF9 CD48 NCR3LG1 LAIR2 VTCN1 LILRB4 PDCD1LG2 TNFRSF1B DPP4 EPHB6 CD28 EDA2R PDCD6 PVR TNFRSF6B BTN2A2 CD276 BTNL9 CD40 LAIR1 LTA TNFRSF8 SLAMF8 HAVCR2 LILRB1 TNFRSF17 CD84 TNFRSF18 TNFRSF1A TNFSF18 TNFRSF12A BTNL3 TNFRSF11B BTN3A1 LILRB2 TNFRSF19 TNFSF13 TNFRSF14 NECTIN2 LILRB3 LY9 NGFR TNFRSF4 RELT TNFSF12 PDCD1 CD274 ICOSLG BTN1A1 BTLA TNFSF15 TNFSF12-TNFSF13 ITGA4 ICOS CD300LD BTNL8 CD300H TMIGD2 CD7 CD300A CD86 BTN3A3 TNFRSF10D CLEC7A TNFRSF13B TNFSF10 NECTIN3 CD27 LTBR BTN3A2 TNFRSF9 SLAMF7 BTNL2 SLAMF6 TNFRSF25 CD96 TNFSF14 CD244 CD40LG TNFRSF10B CRTAM FAS CRLF2 CD80 LILRA3
